Paper: PMC9236612 (part 1 of 2)
Gene lists read by software from the paper's tables and supplementary files (Rummagene). Names were converted to human gene symbols, whatever the organism studied; row order is not kept.

Column: elife-73944-supp1.xlsx-Screens-Gene
Caption: 91, 136, and 56 high-confidence hits that positively or negatively affected cell growth, respectively (**Supplementary file 1**)  Summary of screening data
Genes (61): AHR, AIP, AMBRA1, ANKRD26, ARNT, BICRA, CAB39, CAMSAP2, CAND1, CAPRIN1, CASP2, CDKN1A, CEP85, CHD8, CPAP, CRADD, CTNNBIP1, CYRIB, DYRK1A, E2F1, E2F7, FIBP, FRYL, FUBP3, KCTD5, KEAP1, KIAA0753, KLF6, LARP1, MAP2K3, MAP3K4, MAPKAPK2, MED16, MYBL1, NF2, NMT1, PDCD10, PIBF1, PIDD1, PIH1D1, PTPN14, RB1, RBM5, SCAF4, SHMT2, SLC9A7, STIL, STK11, TAOK1, THRAP3, TM2D2, TP53, TP53BP1, TRIM37, TSC2, USP28, USP34, USP9X, VAC14, XPO7, ZNF691

Column: elife-73944-supp1.xlsx-Screens-Gene_1
Caption: 91, 136, and 56 high-confidence hits that positively or negatively affected cell growth, respectively (**Supplementary file 1**)  Summary of screening data
Genes (11): AHR, BBX, CBFB, CDKN1A, FBXO42, KEAP1, SGF29, TP53, TP53BP1, TRIM37, USP28

Column: elife-73944-supp1.xlsx-Screens-Gene_2
Caption: 91, 136, and 56 high-confidence hits that positively or negatively affected cell growth, respectively (**Supplementary file 1**)  Summary of screening data
Genes (57): AHR, ANKRD28, ARID2, ARNT, ASTE1, ATG9A, AXIN1, BAG6, BIRC2, CAPRIN1, CCDC6, CCDC71L, CDKN1A, CHD8, CSNK2A2, CTNNBIP1, CYRIB, EP300, FAM193A, FBXO42, FLCN, FOXC2, FRMD6, GMEB2, GPATCH8, HBS1L, LARP1, MED16, METTL14, NCOA5, NF2, PBRM1, PELO, PTPN14, R3HDM4, RB1, RBM15, RBM5, RPL22, SCAF4, SETD1B, SPIN1, TAOK1, TGFBR1, TLNRD1, TP53, TP53BP1, TRAF3, TRIR, TSC1, TSC2, USP28, XPO7, YLPM1, ZC3H15, ZGPAT, ZMAT3

Column: elife-73944-supp1.xlsx-Screens-Gene_3
Caption: 91, 136, and 56 high-confidence hits that positively or negatively affected cell growth, respectively (**Supplementary file 1**)  Summary of screening data
Genes (75): AMOTL2, ANKRD26, BICD2, C2CD3, CASP2, CCAR1, CCP110, CDKN1A, CEP120, CEP135, CEP152, CEP295, CEP350, CEP76, CEP85, CEP97, CFAP410, CFAP97, CPAP, CRADD, CSK, CSNK2A2, CUL3, DET1, FBXO11, FUBP1, GPATCH8, GSK3B, HYLS1, KCTD5, KDM5A, KEAP1, KIAA0753, KIF15, KIF18B, LARP1, LATS2, MTHFD1L, MYO9B, NEK1, NF2, OR56A4, PAN2, PDCD10, PHF20, PIBF1, PIDD1, PLK4, PPP1R35, PPP6R3, RBFOX2, RBM10, RTTN, SAFB2, SASS6, SAV1, SCAF4, SEPSECS, SHMT2, SLC20A1, SRRD, SSNA1, STIL, STK40, TAOK1, TEDC1, TEDC2, TIPARP, TP53, TP53BP1, TRIM37, TUBD1, USP28, USP9X, UXS1

Column: elife-73944-supp1.xlsx-Screens-Gene_4
Caption: 91, 136, and 56 high-confidence hits that positively or negatively affected cell growth, respectively (**Supplementary file 1**)  Summary of screening data
Genes (45): AHR, ATP1B4, ATP5F1B, CCAR1, CDK5RAP2, CDK8, CDKN1A, CEP57, CFAP410, CHD8, CLK3, CRACR2A, CSK, CSNK2A2, EIF3D, GCLC, IKZF2, KCTD5, KEAP1, KIF2A, MKKS, MNT, NF2, PAXIP1, PCBP1, PCNT, PDCD10, PGP, PPP6R3, RBFOX2, RBM12, RIF1, SCAF8, SLC39A9, SRRD, STRIP1, STRN, TASP1, TP53, TP53BP1, TRIM37, UBE2K, USP28, ZC3H15, ZNRF3

Column: elife-73944-supp1.xlsx-Screens-Gene_5
Caption: 91, 136, and 56 high-confidence hits that positively or negatively affected cell growth, respectively (**Supplementary file 1**)  Summary of screening data
Genes (34): AHR, BTBD9, C2CD5, CDKN1A, DHX29, HMGXB3, L3MBTL3, LATS2, NF2, NUPR2, OTUD5, PARP1, PAXIP1, PDCD10, PPP2R5D, RECQL5, RIF1, RPL22, SCAPER, SHMT2, SLC30A9, SRRD, STK40, TIPARP, TP53, TP53BP1, TSC1, UBE2K, USP28, WLS, XPO7, XPR1, ZC3H15, ZFP91

Column: elife-73944-supp1.xlsx-CenDB-Gene_Ensembl_ID
Caption: 91, 136, and 56 high-confidence hits that positively or negatively affected cell growth, respectively (**Supplementary file 1**)  Summary of screening data
Genes (976): AAAS, AACS, ACADS, ACTR10, ACTR1A, ACTR1B, ADAMTS9, AGPAT2, AHI1, AHSP, AJUBA, AK5, AKAP7, AKAP9, AKNA, AKT1, ALDOB, ALMS1, ALOX12B, ALPK1, ALS2, ANAPC1, ANAPC10, ANAPC11, ANAPC13, ANAPC2, ANAPC4, ANAPC7, ANKAR, ANKRD26, ANKRD31, ANXA11, AP1M1, APC, APEX1, APOA4, APOL6, APPL1, ARHGAP29, ARHGAP40, ARHGEF10, ARL2, ARL2BP, ARL3, ARL6IP6, ARPC1B, ARR3, ARRB2, ATG4A, ATG5, ATR, AUNIP, AURKA, AURKB, AURKC, AVEN, B9D1, B9D2, BAALC, BARD1, BBC3, BBOF1, BBS1, BBS4, BBS5, BBS7, BCAR3, BCKDHB, BCL2L1, BCO1, BICD1, BICD2, BICDL1, BIRC6, BLOC1S2, BLOC1S6, BLTP1, BLTP3A, BMX, BNC1, BRAF, BRCA1, BRCA2, BRMS1, BRSK1, BRSK2, BUD31, C10orf90, C21orf140, C2CD3, C9orf40, CABCOCO1, CALCR, CALM1, CALM2, CALM3, CAMK2G, CAMKV, CAPRIN2, CAPS2, CASP3, CASP8, CATSPER4, CATSPERD, CC2D1A, CCDC102A, CCDC14, CCDC15, CCDC34, CCDC57, CCDC60, CCDC61, CCDC66, CCDC77, CCDC88A, CCDC88B, CCHCR1, CCNA1, CCNA2, CCNB1, CCNB2, CCND1, CCNE1, CCNE2, CCNF, CCP110, CCR6, CCSAP, CCT4, CCT5, CCT8, CD300E, CD82, CDC14A, CDC16, CDC20, CDC25B, CDC26, CDC27, CDC42BPG, CDC45, CDC6, CDCA4, CDH13, CDH23, CDH3, CDK1, CDK11A, CDK2, CDK5RAP2, CDK5RAP3, CDKL2, CDKN1A, CEMIP, CENPE, CENPF, CENPH, CENPU, CEP104, CEP112, CEP120, CEP128, CEP131, CEP135, CEP152, CEP162, CEP164, CEP170, CEP19, CEP192, CEP20, CEP250, CEP290, CEP295, CEP350, CEP43, CEP44, CEP55, CEP57, CEP63, CEP70, CEP72, CEP76, CEP78, CEP83, CEP85, CEP85L, CEP89, CEP95, CEP97, CERS1, CETN1, CETN2, CETN3, CFI, CHAF1B, CHEK1, CHEK2, CHGB, CHMP1A, CHMP3, CHPF, CHST15, CHSY1, CHUK, CIART, CIB1, CKAP2, CKAP2L, CKAP5, CLDND1, CLEC11A, CLEC17A, CLIC4, CLIP1, CLMB, CMYA5, CNTLN, CNTN2, CNTNAP2, CNTRL, CNTROB, COLEC10, COP1, CPA4, CPAP, CRABP1, CRACR2B, CRB3, CRISP1, CROCC, CRYAB, CSK, CSNK1A1, CSNK1D, CSNK1E, CSNK2A1, CTAG2, CTBP1, CTCF, CTNNB1, CTNND1, CUEDC1, CUL1, CYB5B, CYB5D2, CYSRT1, DAB2IP, DAPK1, DAPK3, DCAF12, DCAF13, DCAF6, DCTN1, DCTN2, DCTN3, DCTN4, DCTN5, DCTN6, DCX, DDHD2, DDX11, DEMA1, DENND10, DHRS1, DIS3L, DISC1, DLGAP5, DMGDH, DNAAF1, DNAJC8, DNAL1, DNAL4, DPF2, DPYS, DYDC1, DYNC1H1, DYNC1I1, DYNC1LI1, DYNC1LI2, DYNC2I1, DYNC2I2, DYNLL1, DYNLRB1, DYNLRB2, DZIP1, DZIP1L, ECPAS, EDC4, EDRF1, EEA1, EFEMP2, EIPR1, EMILIN1, ENGASE, ENKD1, ENO2, ENTR1, EP300, EPB41, EPM2A, ERCC6L, ERVFRD-1, ESPL1, ESRP2, EWSR1, EXOC3, EXOC6, EXOC7, EYA4, FAM110A, FAM110B, FAM110C, FAM161A, FAM241B, FBF1, FBXL7, FBXO40, FBXW11, FBXW5, FEZ1, FITM1, FKBP11, FLII, FLOT1, FOXJ1, FRMD4B, FRMD5, FRMD8, FRY, FTCD, G6PD, GADD45A, GAL3ST4, GALNTL5, GDI2, GGT6, GIMAP5, GIMAP7, GINS4, GIT1, GKAP1, GLS2, GLYAT, GOLGA3, GP1BA, GPR132, GPR62, GPRC5C, GPS1, GPSM2, GPX7, GRB10, GRB2, GRK5, GSK3A, GSTM2, H3-3A, H3-3B, HAP1, HARBI1, HASPIN, HAUS1, HAUS2, HAUS3, HAUS4, HAUS5, HAUS6, HAUS7, HAUS8, HBEGF, HDAC1, HERC2, HGF, HIPK1, HIPK2, HMGB4, HMMR, HNF4G, HOOK3, HSCB, HSD17B14, HSF1, HSP90AA1, HSPA1A, HSPA1B, HSPA2, HSPA8, HTT, HUNK, HYLS1, ID1, IFFO2, IFT20, IFT74, IFT80, IFT81, IGFBP4, IKBKB, IKBKG, IL17RB, IL1RN, IL33R, INCENP, INPP1, INPP4B, INVS, IPO5, IPPK, IQCB1, IRAK1BP1, JTB, KATNA1, KATNB1, KCNJ3, KCNK10, KCTD16, KCTD4, KDM4A, KEAP1, KIAA0319, KIAA0408, KIAA0753, KIF11, KIF13A, KIF14, KIF15, KIF20B, KIF23, KIF24, KIF2A, KIF2B, KIF3A, KIF3B, KIFAP3, KIFC1, KIFC3, KLHL14, KLHL21, KLHL41, KNG1, KNSTRN, KNTC1, KPNA2, KPNA6, KPNB1, KRT18, KRTAP27-1, KXD1, LATS1, LATS2, LCA5, LCK, LCOR, LDLRAP1, LGI2, LIPT2, LONRF1, LRRC45, LRRC7, LRRCC1, LSP1, LZTS1, LZTS3, MACROH2A1, MAD1L1, MAD2L1, MAEA, MAF, MAK, MAP1A, MAP1B, MAP2K1, MAP2K2, MAP3K11, MAP4, MAP4K3, MAP6, MAP7D3, MAPK1, MAPK10, MAPK14, MAPK3, MAPK8, MAPK9, MAPRE1, MAPRE2, MAPT, MARK1, MASTL, MBD1, MCM3, MCPH1, MCRS1, MDH1, MDM2, MEAF6, MED20, MEIOB, MIB1, MICALL1, MID2, MIS12, MKKS, MKS1, MLF1, MMP14, MOS, MPDZ, MPHOSPH9, MPLKIP, MRPL47, MTMR11, MTRFR, MTUS2, MYCBP, MYH15, MYO1G, MYO5A, MYO6, MYOG, MZT1, MZT2A, MZT2B, NAA11, NAE1, NAF1, NAGLU, NAV1, NBEA, NCAN, NCAPG, NCOA4, NDE1, NDEL1, NDN, NDRG1, NDRG2, NEDD1, NEDD9, NEK1, NEK2, NEK6, NEURL4, NEUROD4, NFE2L2, NFU1, NGLY1, NHERF1, NHLRC1, NINL, NIT2, NLRP4, NME1, NME1-NME2, NME7, NOG, NPHP4, NPM1, NRAP, NUDT17, NUDT21, NUDT5, NUF2, NUMA1, NUP62, NUP85, OAZ1, ODF2, ODF2L, OFD1, OGG1, OGT, OLA1, ORC2, OSGEP, OTUD5, P2RY11, PACRGL, PACSIN1, PACSIN3, PAFAH1B1, PAG1, PAK1, PAK2, PAN3, PAPOLG, PARD3, PARP1, PARP2, PARP3, PCDHB15, PCDHGA1, PCGF5, PCLAF, PCM1, PCNT, PCYT2, PDCD6IP, PDCL, PDE4D, PDE4DIP, PDE7A, PDE8B, PDPN, PEAR1, PGD, PGLS, PIBF1, PIK3CA, PIK3R1, PIK3R3, PIM1, PKD2, PKD2L1, PKHD1, PKP4, PLA2G3, PLA2G6, PLBD2, PLCB1, PLCD3, PLCG1, PLEKHA7, PLEKHH1, PLEKHS1, PLK1, PLK2, PLK3, PLK4, PLPPR5, PML, PNMA5, PNP, PNPLA7, POC1A, POC1B, POC5, PODXL, POLN, POLR3H, POTEB, POTEB2, POTEC, POTED, POTEE, POTEF, POTEG, POTEH, POTEI, POTEJ, POTEM, PPAN, PPAN-P2RY11, PPARA, PPM1M, PPP1CA, PPP1CB, PPP1CC, PPP1R11, PPP1R12A, PPP1R2, PPP1R42, PPP2CA, PPP2CB, PPP2R1A, PPP4C, PPP4R1, PPP4R2, PRC1, PRDM15, PRKACA, PRKACB, PRKAR2A, PRKAR2B, PRKCB, PRKCE, PRKCQ, PRKD1, PRKD2, PRKD3, PRKN, PROCR, PROM1, PRSS8, PSEN1, PSEN2, PSKH1, PSMA1, PSMB4, PSMD1, PSMD2, PSMD3, PSME1, PSME2, PSRC1, PTAR1, PTK2, PTK2B, PTP4A1, PTPN13, PXK, PXN, QRSL1, RAB11FIP1, RAB11FIP3, RAB11FIP4, RAB11FIP5, RAB15, RAB23, RAB3GAP1, RAB3IP, RAB6C, RAB8A, RABEP1, RABL6, RAD21, RAN, RANBP9, RANGAP1, RAP1GAP2, RAPGEF3, RAPH1, RASSF1, RB1, RBM39, RENBP, REP15, RFPL4A, RFPL4AL1, RGCC, RGS14, RHOB, RIC8B, RIOK3, RITA1, RMDN1, RNF19A, ROCK2, RPAP3, RPGR, RPGRIP1, RPGRIP1L, RPIA, RPP25, RPS27A, RSPO2, RSRC2, RTTN, RUVBL1, RUVBL2, S100B, SAC3D1, SACK1D, SASS6, SAV1, SAXO6, SBDS, SCLT1, SCN1A, SCNN1B, SCRIB, SCYL1, SDCCAG8, SEMA7A, SEPTIN12, SEPTIN7, SEPTIN9, SERINC5, SERPINB5, SERPINB6, SERPINC1, SF3B3, SFI1, SFR1, SH2D3A, SH2D5, SHD, SHKBP1, SIGLEC6, SIK2, SIRT2, SKA1, SKP1, SLAIN1, SLAIN2, SLC13A3, SLC31A1, SLC35A5, SLC36A1, SLC51B, SLC6A19, SLC7A3, SLC8A3, SLF1, SLMAP, SMAD1, SMAD4, SMAD7, SMC3, SNAP91, SNCG, SOCS1, SORBS1, SPAG8, SPAST, SPATC1, SPATC1L, SPICE1, SPINK7, SRGN, SSNA1, SSX2IP, STARD9, STAT3, STK3, STK32A, STK38L, STX8, STXBP1, SUMF2, SUN2, SYK, SYTL4, TACC1, TACC2, TACC3, TAPT1, TAS1R1, TBC1D31, TBC1D9, TBCCD1, TBCEL, TBX18, TCEA2, TCHH, TCHP, TCL1A, TCOF1, TCP1, TDRKH, TECTA, TEK, TEKT3, TERB2, TEX12, TEX26, TFAP2A, TGFB3, THAP6, THAP7, THG1L, TLN1, TMED5, TMEM132C, TMEM209, TMEM63C, TMEM67, TNFAIP3, TNKS, TNKS2, TNPO1, TNRC6B, TOM1, TOP2A, TOP6BL, TOPBP1, TOPORS, TP53, TPGS1, TPP2, TRAF5, TRAPPC14, TRH, TRIM13, TRIM2, TRIM22, TRIM38, TRIP10, TRIP11, TRNT1, TRPC4AP, TRPM2, TSC1, TSEN2, TSKS, TSPYL2, TSPYL5, TSPYL6, TSSK1B, TSSK2, TTC19, TTC8, TTI2, TTK, TTLL4, TTLL5, TUBA1A, TUBA4A, TUBB4A, TUBB4B, TUBD1, TUBE1, TUBG1, TUBG2, TUBGCP2, TUBGCP3, TUBGCP4, TUBGCP6, TUFT1, TWSG1, TXLNA, TXNDC9, TYSND1, UBA1, UBASH3B, UBE3A, UBQLN4, UMOD, UNC119, UNC5CL, UQCC6, UQCRH, URGCP, USF3, USP2, USP21, USP37, UXT, VANGL1, VASH1, VAV3, VHL, VMP1, VPS37A, VPS37B, WASF1, WDR35, WDR37, WDR83, WDR90, WDTC1, WEE2, WRAP73, XPNPEP1, XPO1, XPO7, YIF1A, YPEL1, YPEL2, YPEL4, YPEL5, YWHAB, YWHAE, YWHAG, YWHAQ, ZBTB33, ZC3H8, ZCCHC12, ZDHHC24, ZFAND1, ZFP90, ZFP92, ZFYVE26, ZNF112, ZNF267, ZNF274, ZNF280D, ZNF365, ZNF366, ZNF701, ZNF76, ZNF766, ZNRD2, ZRANB3, ZW10

Column: elife-73944-supp1.xlsx-BioID-Gupta_et_al
Caption: 91, 136, and 56 high-confidence hits that positively or negatively affected cell growth, respectively (**Supplementary file 1**)  Summary of screening data
Genes (1713): AAAS, AAK1, AAR2, AASDHPPT, AATF, ABCB10, ABCC1, ABCC5, ABCD3, ABCE1, ABHD12, ABLIM1, ABRACL, ABTB3, ACADSB, ACBD3, ACOT9, ACSL3, ACTR10, ACTR1A, ACTR1B, ACTR2, ACTR3, ADCY9, ADD1, ADD3, ADGRL2, ADIPOR1, ADIPOR2, ADSL, AGFG1, AGK, AGPAT1, AGTPBP1, AHCY, AHCYL1, AHI1, AIFM1, AIP, AK2, AKAP1, AKAP11, AKAP5, AKIP1, AKT2, AKTIP, ALDH1B1, ALDH3A2, ALG3, ALG6, ALG9, ALMS1, AMOT, ANAPC1, ANAPC5, ANK2, ANK3, ANKDD1A, ANKHD1-EIF4EBP3, ANKLE2, ANKRD17, ANKRD26, ANKRD28, ANKRD52, ANKS6, ANLN, ANO10, ANO6, ANP32A, ANXA1, AP1B1, AP2A1, AP2B1, AP2S1, AP3B1, AP3D1, AP3M1, AP4B1, AP4E1, AP4S1, APBB1, APC, APMAP, APOL2, APP, APPL1, ARCN1, ARF5, ARFGAP2, ARFGAP3, ARFGEF3, ARFIP1, ARFIP2, ARGLU1, ARHGAP1, ARHGAP21, ARHGAP29, ARHGEF18, ARHGEF2, ARID1B, ARL13B, ARL2, ARL6IP5, ARPC3, ARRB2, ASCC2, ASCC3, ASIC1, ASPH, ASS1, ATAD3A, ATG2B, ATP11C, ATP13A1, ATP1A1, ATP1A2, ATP2A2, ATP2B1, ATP2B4, ATP2C1, ATP5MG, ATP6AP1, ATP6AP2, ATP6V0A1, ATP6V0A2, ATP6V0C, ATP6V1B1, ATP6V1F, ATP7A, ATXN10, AUP1, AURKA, AURKB, B9D1, B9D2, BAG2, BAG3, BAIAP2, BAIAP2L1, BANF1, BCAP31, BCAS3, BCKDHB, BCL10, BCOR, BCR, BET1, BET1L, BICD1, BICD2, BIRC6, BLM, BLOC1S1, BLZF1, BNIP1, BRI3BP, BSDC1, BSN, BTF3, BTF3L4, BTRC, C10orf88, C18orf32, C19orf25, C1QBP, C1orf198, C1orf35, C2CD3, CACHD1, CACNA1A, CACTIN, CACYBP, CAD, CALM2, CALR, CALU, CAMK2B, CAMK2D, CAMLG, CAMSAP1, CAMSAP2, CAMSAP3, CANX, CAPN1, CAPZA1, CAPZA2, CARHSP1, CARMIL1, CARMIL2, CASK, CAV1, CBARP, CBL, CC2D1A, CCAR2, CCDC102A, CCDC112, CCDC124, CCDC134, CCDC138, CCDC14, CCDC18, CCDC22, CCDC47, CCDC57, CCDC61, CCDC66, CCDC77, CCDC85C, CCDC92, CCHCR1, CCNA2, CCNB1, CCNB2, CCP110, CCSER2, CCT2, CCT3, CCT4, CCT5, CCT6A, CCT7, CCT8, CCZ1B, CD2AP, CD99, CD99L2, CDC123, CDC20, CDC25C, CDC37, CDC50A, CDCA2, CDCA3, CDK16, CDK2, CDK4, CDK5, CDKAL1, CDS2, CEBPZ, CEMIP2, CENPE, CENPH, CEP104, CEP120, CEP128, CEP131, CEP135, CEP15, CEP152, CEP162, CEP164, CEP170, CEP170B, CEP192, CEP20, CEP290, CEP295, CEP350, CEP41, CEP43, CEP44, CEP55, CEP57L1, CEP63, CEP72, CEP76, CEP85, CEP85L, CEP89, CEP95, CEP97, CERS1, CERS2, CETN2, CETN3, CFAP410, CFAP97, CHD8, CHID1, CHMP7, CHP1, CHPT1, CHTOP, CIP2A, CISD2, CIZ1, CKAP2, CKAP2L, CKAP4, CKAP5, CKB, CLASP1, CLASP2, CLCC1, CLCN7, CLGN, CLINT1, CLIP1, CLNS1A, CLPTM1L, CLTC, CNIH4, CNNM2, CNNM3, CNOT1, CNOT10, CNOT11, CNOT3, CNOT7, CNOT9, CNPY2, CNPY3, CNTRL, CNTROB, COG3, COLGALT1, COMMD2, COMMD3, COMMD3-BMI1, COMMD4, COMMD6, COMMD8, COPA, COPB1, COPB2, COPE, COPG1, COPS3, COPS4, COPZ1, COQ6, CPAP, CPD, CPNE3, CPNE8, CPSF7, CPVL, CRK, CRKL, CRTC3, CRYBG3, CSK, CSNK1A1, CSNK1D, CSNK1E, CSNK2A2, CSPP1, CSRP1, CSRP2, CSTPP1, CTBP1, CTNNAL1, CTNNB1, CTNND1, CTSB, CTSV, CTTNBP2NL, CUL1, CUL4B, CXADR, CYB5B, CYB5R3, CYFIP1, CYLD, CYP51A1, DAD1, DAPK3, DBT, DCAF7, DCDC2, DCLK1, DCLK2, DCP1B, DCPH1, DCTN1, DCTN2, DCTN3, DCTN4, DCTN5, DCTN6, DDOST, DDRGK1, DDX19B, DDX23, DDX24, DDX3X, DDX3Y, DDX47, DDX54, DDX56, DEGS1, DEPDC1B, DERL1, DERL2, DGAT1, DGKE, DHCR7, DHRS7, DHRS7B, DHX30, DHX35, DIAPH3, DICER1, DLG1, DLG5, DLGAP5, DNAAF10, DNAAF2, DNAJA1, DNAJA2, DNAJB11, DNAJB6, DNAJC1, DNAJC10, DNAJC11, DNAJC16, DNAJC3, DNAJC7, DNM2, DNMBP, DNMT1, DOLPP1, DPCD, DPY19L1, DPY19L3, DRG2, DSC2, DSG2, DSP, DST, DTNB, DVL1, DVL2, DVL3, DYNC1H1, DYNC1I2, DYNC1LI1, DYNC1LI2, DYNC2I1, DYNC2I2, DYNLL1, DYNLL2, DYNLRB1, DYNLT1, DYNLT2B, EBAG9, EBNA1BP2, EBP, ECD, ECH1, ECHDC1, EDC3, EFNB1, EFNB2, EFR3B, EGLN1, EHBP1, EI24, EIF2AK3, EIF4ENIF1, ELAC2, ELF2, ELOVL1, EMC1, EMC10, EMC2, EMC3, EMC4, EMC6, EMC7, EMC8, EMD, EML1, EML4, EMSY, ENAH, ENO2, ENTR1, EPB41L1, EPB41L5, EPHA2, EPHA7, EPHB4, EPN1, EPN2, EPPK1, EPS15, ERAP2, ERBIN, ERC1, ERGIC2, ERGIC3, ERICH5, ERLEC1, ERLIN1, ERLIN2, ERO1A, ERO1B, ERP29, ERVK3-1, ESS2, ESYT1, ESYT2, ETFA, ETFB, EXOC3, EXOC4, F11R, FA2H, FAAP20, FADS2, FAF2, FAM120A, FAM161A, FAM171A1, FAM171A2, FAM171B, FAM199X, FAM219A, FAM234A, FAM91A1, FANCI, FBF1, FBXO22, FBXW11, FCHO2, FDXR, FERMT2, FH, FKBP10, FKBP15, FKBP2, FKBP3, FKBP4, FKBP8, FLII, FLOT1, FLOT2, FLVCR1, FMR1, FNBP1, FNDC3A, FOXO3, FRS2, FSAF1, FSD1, FTSJ1, FUBP3, FZD5, FZD6, GAB1, GALK1, GANAB, GARRE1, GAS2L3, GBA2, GCC1, GEN1, GFPT1, GGA1, GGA3, GID8, GIGYF1, GIGYF2, GKAP1, GLMN, GLOD4, GLUD1, GLUD2, GNAO1, GNB1, GNL3, GOLGA3, GOLGA5, GOLT1B, GOPC, GORAB, GORASP2, GOSR1, GOSR2, GPAA1, GPAT4, GPATCH1, GPC4, GPHRA, GPI, GPR107, GPR108, GPR180, GPRC5A, GPS1, GPS2, GPX1, GPX4, GRAMD1A, GRB2, GRIP1, GRM5, GSE1, GSTK1, GTF3C3, GTPBP1, GTSE1, GYS1, HACD2, HACD3, HACL2, HAUS1, HAUS2, HAUS3, HAUS4, HAUS5, HAUS6, HAUS7, HAUS8, HBS1L, HCFC1, HDAC3, HECTD1, HERC2, HGS, HINT1, HIP1, HK1, HLA-A, HM13, HMGB2, HMGCR, HMGN1, HMGN3, HMMR, HMOX2, HNRNPM, HOOK3, HS1BP3, HSBP1, HSD17B12, HSD17B4, HSDL2, HSP90AA1, HSP90AB1, HSP90B1, HSPA12A, HSPA1B, HSPA1L, HSPA2, HSPA4, HSPA5, HSPA6, HSPA8, HSPBP1, HSPH1, HTATSF1, HYOU1, HYPK, IARS2, IBTK, IDH3B, IFT20, IFT22, IFT27, IFT46, IFT54, IFT57, IFT74, IFT81, IGF2BP2, IGF2R, IKBIP, ILKAP, INA, INO80B, INSR, INTS9, INVS, IPMK, IPO11, IPO4, IPO5, IPO7, IPO8, IPO9, IQCB1, IQGAP1, IQSEC1, IRAK1, IRF5, IRS4, ISCA1, ISOC1, ITGA6, ITGB1, ITM2B, ITM2C, ITSN2, JAG2, JAGN1, JPH1, JUP, KANK2, KATNA1, KATNB1, KBTBD6, KCNC4, KCTD12, KDELR2, KDM1A, KEAP1, KIAA0319L, KIAA0586, KIAA0753, KIAA1217, KIAA1328, KIAA1549, KIAA1671, KIDINS220, KIF14, KIF1A, KIF1B, KIF23, KIF2A, KIF2C, KIF3A, KIF7, KIFAP3, KIFBP, KIRREL1, KIZ, KLC1, KLC2, KLC4, KLF12, KLHL9, KMT2A, KNL1, KNSTRN, KRTCAP2, KTN1, LARP1B, LASP1, LATS1, LATS2, LBR, LCA5, LCLAT1, LEMD3, LIMCH1, LIMD1, LIN54, LIN7C, LLGL1, LMAN1, LMBR1L, LMCD1, LMF2, LMNA, LMO7, LNPEP, LNPK, LOC100507703, LONP1, LPCAT1, LPCAT3, LPP, LRBA, LRIF1, LRP2, LRP6, LRP8, LRPAP1, LRRC2, LRRC47, LRRC49, LRRC59, LRRCC1, LSG1, LSM14B, LSR, LTV1, LUC7L2, LUZP1, LYN, LYPLAL1, LYSMD3, LZIC, LZTS2, MACO1, MAGED1, MAGT1, MANF, MAP1LC3B, MAP1S, MAP2, MAP2K1, MAP4K4, MAP7, MAP7D1, MAP7D2, MAP7D3, MAP9, MAPK1IP1L, MAPK9, MAPRE1, MAPRE2, MAPRE3, MAPT, MARCKSL1, MARK2, MARK3, MARVELD2, MASTL, MATR3, MB21D2, MBOAT2, MBOAT7, MCAM, MCM10, MCM2, MCTS1, MED29, MED4, MESD, METTL3, MFAP3, MGA, MGST1, MGST3, MIA3, MIB1, MIB2, MICAL3, MIF, MIIP, MINPP1, MIS18A, MIS18BP1, MKS1, MLEC, MLLT10, MLXIPL, MMGT1, MMP15, MOB2, MOB4, MOCS2, MOGS, MOSPD2, MPHOSPH9, MPP1, MPP7, MPRIP, MPZL1, MRE11, MRTFA, MSH2, MSH6, MT-CO3, MTAP, MTCH2, MTDH, MTMR6, MTPN, MTR, MTUS1, MYCBPAP, MYEF2, MYO9A, MZT2A, N4BP2, NAA10, NAA15, NACA, NAP1L1, NAP1L4, NARS1, NAV1, NBEA, NBR1, NCAPD2, NCAPH, NCBP3, NCK1, NCK2, NCKAP1, NCKAP5L, NCKIPSD, NCLN, NCOA2, NCOA5, NCOR1, NCS1, NDC1, NDC80, NDE1, NDEL1, NDRG1, NDUFA13, NDUFA5, NDUFA9, NDUFB4, NDUFS1, NDUFS2, NDUFS3, NDUFS8, NDUFV1, NDUFV2, NEBL, NECAP2, NECTIN2, NEDD1, NEK1, NEK2, NEK4, NENF, NETO2, NEURL4, NFATC3, NFRKB, NIBAN2, NIN, NINL, NIPSNAP1, NIPSNAP2, NKRF, NMD3, NME7, NMT1, NNT, NOB1, NOL10, NOL11, NOLC1, NOP2, NOP58, NOTCH1, NOTCH2, NPHP1, NPHP4, NPLOC4, NR3C1, NRBF2, NRBP1, NSA2, NSDHL, NSF, NSUN2, NT5C2, NUBP2, NUCB2, NUDC, NUDCD2, NUDCD3, NUDT19, NUF2, NUFIP2, NUMB, NUP107, NUP133, NUP153, NUP155, NUP160, NUP205, NUP210, NUP35, NUP43, NUP50, NUP54, NUP58, NUP85, NUP88, NUP98, NUS1, NVL, NXF1, OBI1, OCIAD1, OCLN, OCRL, ODF2, ODF2L, OFD1, OGA, OGT, ORMDL2, ORMDL3, OS9, OSBP, OSBPL11, OSBPL8, P3H1, P4HA1, P4HB, PACSIN2, PAFAH1B1, PAK2, PAK4, PALD1, PALLD, PALM, PALS1, PANX1, PAPOLG, PARD3, PASK, PAWR, PCBP3, PCDH7, PCGF1, PCM1, PCNT, PDCD11, PDCD2L, PDCD4, PDCD5, PDCL, PDCL3, PDHA1, PDIA3, PDIA4, PDIA6, PDLIM5, PDLIM7, PDRG1, PDS5B, PDXDC1, PDZD11, PDZD8, PDZRN3, PEA15, PEBP1, PEDS1-UBE2V1, PEF1, PELO, PFDN1, PFDN2, PFDN4, PFDN5, PFDN6, PGRMC1, PGRMC2, PHACTR4, PHF21A, PHIP, PHLDB2, PHLDB3, PIBF1, PIGK, PIGS, PIGT, PIGU, PIH1D1, PIK3C2A, PIK3R1, PIN1, PIP4K2B, PKMYT1, PKN2, PKP2, PKP4, PLD3, PLEKHA1, PLEKHA5, PLEKHA7, PLEKHG1, PLK1, PLK4, PLOD1, PLOD2, PLOD3, PLP2, PLS1, PM20D2, PMPCB, PMS1, POC1A, POC1B, POC5, PODXL, POFUT1, POGLUT3, POLR2A, POLR2C, POLR2E, POLR2M, POMK, POR, PPFIBP1, PPIB, PPIH, PPM1F, PPP1CA, PPP1R13B, PPP1R21, PPP1R9B, PPP2CA, PPP2R1A, PPP2R2A, PPP2R2B, PPP2R3C, PPP4C, PPP6C, PPP6R1, PPP6R3, PRAF2, PRC1, PRDX4, PREB, PRKAA1, PRKACA, PRKAR2A, PRKCI, PRKCSH, PRKRA, PRMT3, PROSER3, PRPF38B, PRPS1, PRPS2, PRRC2A, PRRC2B, PRRT3, PSMC3, PSMC4, PSMC5, PSMC6, PSMD1, PSMD14, PSMD2, PSMD4, PSMD7, PSME1, PSMG1, PTAR1, PTDSS1, PTDSS2, PTGES3, PTK7, PTPN1, PTPN12, PTPN13, PTPN2, PUS1, PWP2, PYCR1, PYCR2, PYGL, R3HCC1L, RAB10, RAB11B, RAB11FIP1, RAB11FIP5, RAB18, RAB1A, RAB23, RAB2A, RAB31, RAB35, RAB3GAP1, RAB3IP, RAB5B, RAB6A, RAB7A, RAB8A, RAB9A, RABEP1, RABL3, RABL6, RAD23B, RAD50, RAE1, RAI14, RALGAPA1, RALY, RAPGEF6, RASAL2, RASSF8, RAVER1, RBFOX2, RBM12B, RBM14-RBM4, RBM15, RBM20, RBM8A, RBMX, RBSN, RCN1, RCN2, RCOR1, RCOR3, REEP2, REEP4, REEP5, RELA, RELL1, RER1, RETREG1, RFC2, RFC5, RFT1, RGPD1, RGPD3, RHBDD2, RHBDD3, RHOA, RIMOC1, RINT1, RIOK1, RIOK2, RIPK2, RNH1, ROR1, ROR2, RPAP2, RPAP3, RPF2, RPGR, RPGRIP1L, RPN1, RPN2, RPP38, RPRD2, RPS6KA1, RRM1, RRM2, RTL9, RTN3, RTN4, RTTN, RUSF1, RUVBL1, SACK1B, SACK1D, SACK1H, SAMD4B, SAMD8, SAMHD1, SAP130, SAR1A, SASS6, SAV1, SCAMP1, SCAMP2, SCAMP3, SCAMP4, SCARB1, SCD, SCD5, SCFD1, SCLT1, SCN3A, SCRIB, SCYL1, SCYL2, SCYL3, SDAD1, SDCBP, SDCCAG8, SDF2L1, SDHA, SDHC, SEC11A, SEC11C, SEC13, SEC16A, SEC22B, SEC23A, SEC23B, SEC23IP, SEC24A, SEC24B, SEC24C, SEC31A, SEC62, SEC63, SECISBP2, SEL1L, SELENOF, SELENOH, SELENOI, SEMA4C, SEMA6A, SENP2, SENP3, SERPINH1, SETD7, SFT2D3, SGPL1, SH3D19, SH3GLB1, SH3GLB2, SH3KBP1, SH3RF1, SHC1, SHISA2, SHKBP1, SIGMAR1, SIL1, SIPA1L1, SIPA1L2, SIPA1L3, SIRT1, SIRT2, SKA1, SKA2, SKA3, SLAIN2, SLC11A2, SLC12A2, SLC12A4, SLC12A6, SLC12A7, SLC19A1, SLC1A3, SLC1A4, SLC1A5, SLC20A1, SLC20A2, SLC25A12, SLC25A17, SLC29A1, SLC30A1, SLC30A5, SLC30A6, SLC30A7, SLC33A1, SLC35B3, SLC35B4, SLC35F2, SLC37A4, SLC38A1, SLC38A2, SLC38A9, SLC39A10, SLC39A14, SLC39A6, SLC39A7, SLC3A2, SLC4A7, SLC5A3, SLC5A6, SLC6A15, SLC6A6, SLC6A8, SLC6A9, SLC75A1, SLC7A1, SLC7A11, SLC7A2, SLC7A5, SLC9A1, SLCO4A1, SLCO4C1, SLFN11, SLTM, SMAP2, SMARCAD1, SMC2, SMC3, SMCR8, SMG5, SMG7, SMG9, SMPD4, SNAP23, SNAP47, SNAPIN, SNU13, SNX17, SNX19, SNX2, SNX27, SNX3, SNX30, SNX4, SNX5, SNX9, SOAT1, SORBS1, SPAG5, SPART, SPATA18, SPATA2, SPATA24, SPATA2L, SPATS2, SPATS2L, SPC24, SPC25, SPCS1, SPCS2, SPCS3, SPEN, SPICE1, SPRY4, SPTBN5, SQSTM1, SRA1, SRBD1, SRGAP2, SRP72, SRP9, SRPK1, SRPRA, SRPRB, SRSF10, SRSF2, SSBP1, SSR1, SSR3, SSRP1, SSX2IP, ST7, STAM, STAM2, STAMBPL1, STAU1, STEAP3, STIM1, STIM2, STIP1, STK24, STK26, STK3, STK4, STOM, STRN4, STT3B, STUB1, STX10, STX12, STX16, STX18, STX5, STX6, STX7, STX8, STXBP4, SUGP2, SUGT1, SUN1, SUN2, SUPT16H, SURF4, SVIL, SWAP70, SYAP1, SYNM, SYNRG, TAB1, TAB2, TAF12, TAF2, TALDO1, TANC1, TANK, TAP1, TAP2, TAPT1, TARBP1, TASOR, TBC1D15, TBC1D19, TBC1D22B, TBC1D2B, TBC1D31, TBC1D5, TBCE, TBCEL, TBK1, TBL1XR1, TBL2, TBL3, TCHP, TCP1, TCTN2, TCTN3, TDRD3, TECR, TENM1, TES, TEX2, TEX264, TEX9, TFG, TFIP11, TFRC, THEM6, TIGAR, TIMM23B, TJP1, TJP2, TLCD1, TLCD2, TM9SF2, TM9SF3, TMCO1, TMED10, TMED2, TMED9, TMEM109, TMEM115, TMEM120B, TMEM138, TMEM160, TMEM161A, TMEM184C, TMEM209, TMEM214, TMEM222, TMEM230, TMEM237, TMEM245, TMEM256, TMEM33, TMEM35B, TMEM38B, TMEM41A, TMEM41B, TMEM43, TMEM51, TMEM87A, TMEM9, TMF1, TMPO, TMSB10, TMTC3, TMX1, TMX3, TMX4, TNFRSF10B, TNIK, TNIP1, TNPO1, TNRC6A, TNRC6B, TNRC6C, TOGARAM1, TOLLIP, TOP2A, TOP2B, TOP3B, TOR1A, TOR1AIP1, TOR1AIP2, TOX3, TP53, TP53BP2, TP53I11, TP63, TPGS1, TRA2A, TRA2B, TRAF7, TRAM1, TRIM13, TRIM2, TRIM26, TRIM36, TRIM37, TRIM41, TRIM56, TRIM62, TRIM9, TRIO, TRIP11, TRIP12, TRIP6, TROAP, TRPM7, TSFM, TSNAX, TSR1, TTC1, TTC12, TTC13, TTC28, TTC4, TTF2, TTK, TTLL12, TTLL4, TTLL5, TUBA1A, TUBA1C, TUBA8, TUBAL3, TUBB, TUBB2B, TUBB4A, TUBB4B, TUBGCP2, TUBGCP3, TVP23B, TXLNA, TXLNG, TXNDC16, TXNDC5, TXNDC9, TYMS, UBE2G2, UBE2J1, UBE2O, UBIAD1, UBR4, UBXN4, UFL1, UGGT1, UGGT2, UGT8, UNC45A, UNC5B, UNC5C, UNC93B1, UPF1, UQCRC1, URI1, USE1, USO1, USP22, USP36, USP5, USP54, USP6NL, UTRN, UXT, VAMP2, VAMP3, VAMP4, VAMP7, VAMP8, VANGL1, VANGL2, VAPA, VAPB, VARS1, VAT1, VBP1, VCL, VCPIP1, VEZT, VIM, VKORC1L1, VMA12, VMA21, VMA22, VMP1, VN1R5, VPS33A, VPS33B, VPS45, VPS50, VPS51, VRK2, VWA8, WAPL, WASF2, WASHC1, WASHC2C, WASHC3, WASHC4, WASHC5, WDCP, WDR11, WDR20, WDR3, WDR33, WDR41, WDR45, WDR55, WDR6, WDR62, WDR77, WDR81, WDR83, WFS1, WLS, WRAP73, XIAP, XPC, XPO7, XRN1, YARS2, YEATS2, YES1, YIF1A, YIF1B, YKT6, YLPM1, YTHDC2, YTHDF1, YTHDF2, YTHDF3, YWHAE, YWHAG, YWHAH, YY1, ZBTB21, ZC2HC1A, ZC3H14, ZC3H15, ZC3HAV1, ZDBF2, ZDHHC20, ZDHHC5, ZMPSTE24, ZNF280C, ZNF318, ZNF326, ZNF598, ZNF622, ZSWIM8
